Source: Rummagene, which extracts columns of genes from supplementary tables. Genes are given as human symbols even where the study used another organism, and not in the table's order.

Genes (6): BACE1, CDK2, MAPK8, MCL1, PTPN1, TYK2
Column: fmolb-09-972162.nxml--Test_Case; DataSheet2.xlsx-FEP-Systems; DataSheet2.xlsx-TI-Systems; DataSheet2.xlsx-1_ff14sb-am1bcc-SPCE-Target; DataSheet2.xlsx-2_ff14sb-am1bcc-TIP3P-Target; and 4 more
Caption: 4 ps, we examined the convergence of the representative edges in each test case (**Table 3**)  The representative perturbations used to explore convergence for the eight test casesBACECDK2JNK1MCL1P38PTP1BThrombinTYK2

Paper: PMC9549959
